Source: Rummagene, which extracts columns of genes from supplementary tables. Genes are given as human symbols even where the study used another organism, and not in the table's order.

Genes (8): VWDE SSBP3 LMX1B PNPT1 PPP4R3B SEMA3C TMEM106B ITGA2B
Column: pgen.1008775.s023.xlsx-S13_Table-Unnamed_7
Caption: identified in ROSMAP, 29 variants have also been previously reported in the NHGRI-EBI catalog (**S13 Table**)  Genome-Wide suggestive SNPs in DLPFC Replicated in the NHGRI-EBI Catalog.Genome-wide suggestive SNPs from the DLPFC region were assessed for replication in the summary SNPs provided by the NHGRI-EBI catalog (attached Excel workbook).(XLSX)  Click here for additional data file

Paper: PMC7295244
